Paper: PMC2739204
Gene lists read by software from the paper's tables and supplementary files (Rummagene). Names were converted to human gene symbols, whatever the organism studied; row order is not kept.

Column: 1471-2105-10-263-S3.xls-Supplementary_Data_2-Protein_1
Caption: PPIs with tertiary structures of their protein complexes already solved. Among the 28,077 PPIs, 1,**3**  Additional file 3Test instances. The 10,915 instances are listed with their attributes. Attribute numbers correspond to those in Table 2  Click here for file
Genes (845): ACTC1, GH2, CCNA2, E2F1, TLE4, PPARG, GRM1, ACTR2, SRI, BAD, MAPK6, EP300, EGFR, CBFA2T3, MDH1, BARD1, IL5, DUT, PSPH, IGF1, ADH1C, S100B, DNM1, BRAF, AUH, NFKBIA, MAPK3, CTSK, RARB, DMD, DCTN1, G6PD, EXOSC8, DCTPP1, PPP2CA, MAPK1, RUNX1T1, NQO2, GSK3B, SSBP1, TRAF3, SYN2, GNAI1, PPP1R12A, EGF, GRB14, CD2AP, INHBA, PIP4K2B, NAE1, GRIA1, PRPSAP1, LCK, TTR, RPA2, APAF1, HOMER1, PEPD, POLR2D, NUP98, PCBD2, XRCC4, MSH6, CHI3L1, MET, CAP1, GNPDA1, IL6R, CDH1, SERPINE1, CSK, CASP1, PSMA2, NR1D1, TOP2A, PPP1CA, RCC1, B3GAT3, NMNAT1, BCL6, USP8, CD46, SAT1, APOA1, SRF, SOD1, CD4, FASN, CES1, CTSA, SRP54, CKMT1B, CGA, DPEP1, UROS, FDFT1, FKBP1A, EPHB2, NFKB1, TRAPPC3, NPPC, PAFAH1B1, TGFB3, PATJ, FCN3, SMAD1, RPA3, DFFA, SKP2, FOXP1, PEX5, ATF2, PDE4D, ARL1, BDNF, H3C6, HIF1A, CD40, APC, AXL, GRIN1, TNPO1, BCR, BTK, EEA1, TGFBR1, STAT1, DNMT3B, S100A11, PPIA, RHOC, HPRT1, CSNK2B, INSR, HOXA9, INCENP, IGLL1, PCBD1, HSD17B14, ACTB, CD3D, GEMIN7, HGF, IL10, SUCLG2, ALDH1A1, CAMK2A, PRPS1, CDH3, TP53, MMP2, GSTP1, FGFR1, CHFR, UQCRC1, LAMC1, CRABP2, HBG2, CDKN1A, APOA2, UBE2N, UBE3A, CACNA1C, GALE, NCOA1, TERF2, PRKACB, RALA, NFAT5, AIMP1, CD2, STAT5A, MDM2, CSF2RB, GNB1, HLA-C, INS, RAB3A, VEGFB, CSH1, FLNA, ICAM1, STX1B, CD8A, PSAP, ANGPT2, GTF2F2, DCXR, PAK1, IL15, BAG1, PFN2, GTF2F1, BCAT2, FEN1, IL6ST, HSPA8, PIP5K1C, PLA2G2A, NME2, LCN2, PUM2, GZMB, NFE2L2, PFN1, ALDH3A1, HBA2, EZR, MAOB, CELA1, TNFRSF13B, HINT1, U2AF1, NCF2, NT5C, ADCY6, RAD23B, CASP8, FOSL2, NR1I2, BMPR1A, CLTC, SMAD2, AKR1C2, EPO, GP1BA, NF2, NPR3, F7, EXOSC3, GTF2A2, F10, SNRPD1, EXOSC1, HIBADH, IL2, HRAS, S100A7, POU2F1, DLG3, GCHFR, RNASE4, CD69, GGA2, CTPS2, NR3C1, TFRC, FGB, GSTT2, RB1, KCNA2, CKB, GTF2B, IL1R1, HFE, CD74, SHANK1, RBPJ, FSHB, GMDS, HSPA2, TPM2, SPARC, PROC, ROBO1, CASP2, FCN1, MMP9, EPOR, GRK2, PSME1, NSF, COL4A1, SLC9A1, NPPA, RNASE1, SMAD4, PIK3CA, TREM1, NQO1, VCL, UBE2I, RAB11B, FTL, ASPA, MMP1, CRADD, CASP3, RIDA, GLUD2, RAN, HNRNPD, ELANE, ACTN1, HLA-B, NOTCH1, TNFSF10, CD40LG, UAP1, APBA2, DAPK3, CXCL10, GSTA1, S100A4, CSTA, CCNE1, HNF4A, HEXB, GLUL, CBX1, LDHA, PRKAR2A, HOMER3, CFTR, GINS2, RAC1, ABL2, ME2, GCH1, FKBP4, FXR1, ARHGDIA, CCL4, NXF1, ZBTB7A, ITGAV, RAB11A, PDHB, STX1A, BMI1, VAPA, EXOSC7, ADSS1, S100P, FGG, GSTM1, PSMC4, SNRPA1, APCS, ESR1, PLN, BMP2, FCGR3B, TSC22D3, PTP4A1, PLAT, CUL1, NFATC2, CD3E, ARPC2, C1R, ACTN2, DGUOK, AGA, CD247, TPM3, IVD, TF, F3, CFB, PAFAH1B2, NFKBIB, FOS, FECH, PDHA1, ARFIP2, TLE1, TRAF2, B2M, IFNA2, TDG, SRC, CD86, PCNA, ACTA1, ARHGDIB, CREBBP, ACTN3, FDX1, RNH1, PDHA2, SIAH1, AHCY, DUSP6, VAPB, ERCC1, SOD2, NOS1, RABEP1, ANG, GH1, E2F5, H2AZ1, YWHAZ, ETFA, DNMT3A, ARF3, CALM2, MTHFD1, CBX3, TNFRSF17, SREBF2, HLA-DQA2, PDGFB, BIRC5, PLG, SKI, IGF1R, MKNK1, GSTM4, TNNC1, FBP1, PEBP1, AP1B1, ETS1, TOB1, PLAU, EIF4A3, DYNLL1, UBA3, PGF, CCL2, S100A12, CBFB, PARK7, HLA-DRB1, GART, LYPLA1, AKR1C1, HCN1, RBP4, TLR1, UTRN, OAT, EPS8, IFNB1, PRPF4, HSD17B1, ELK4, C3, ARF1, MEF2D, CETN2, ALDH2, GIP, FLT3LG, CTBP1, PPARA, DHFR, KRAS, FCAR, PTPRD, ITGAL, SNRPD3, EFNB2, SF3A1, CCL7, CASP7, HGFAC, MEF2A, TFF1, DVL1, TLR4, AZGP1, PRKAR1A, HCK, TIMM10, GLRB, ARPC4, GNAI3, CTNNA1, CREB1, RUNX1, CDK6, RANGAP1, GABARAP, RUNX3, CALM1, PRKAB2, PRDX3, C1QB, CAPN2, RAC2, APP, SYK, LDLR, S100A6, GUSB, POU2F2, VDR, ICAM3, CTNNB1, DLG1, GFRA3, CD55, CXCL2, PPP3CA, FNTA, ASL, USF1, DR1, PRKCI, SF3B1, LTBR, VAMP4, SNRPB, NME4, HNRNPC, PRKACA, HLA-DMA, CTSL, ETV6, CTBP2, AP2B1, NCBP1, MAPK14, IMPA1, CD209, VIM, ITGB3, CSNK2A2, PTGS2, HSPA1A, BCL2L2, PPP1CB, MICA, BMP7, RPA1, USP7, XIAP, IL17F, SUMO1, CXADR, MED1, LRP1, GSTA4, MEF2B, HNF1A, TSG101, PYGL, ACTA2, CBL, VCP, BHMT, FMR1, CD80, PKM, NUDT21, ACADM, TNFAIP3, BCL2L1, FGF1, SLC4A1, NTRK1, PLXNB1, CD84, H3-3A, DYNC1I2, EXOSC9, SERPINC1, TPSAB1, MSN, TDP1, KPNA2, STX4, GNMT, PAIP1, LTA, MYF5, HNRNPK, MAP2K5, FYN, NPPB, NUTF2, CCL3, CXCL8, ZNF174, H3C7, ITGA2B, ACVR2A, ASMTL, BCL9, CRP, SKP1, CA12, VAMP1, CHM, AP2A1, PDE9A, GNAI2, MAX, IFNGR1, EIF4EBP3, GRB2, TEK, SIN3A, H4C6, ARNT, MMP3, ADH7, EZH2, HMGCR, TGM2, BRCA2, TALDO1, ELOC, SUB1, APEX1, TREX2, TPSB2, RAB4A, CSNK2A1, PAH, MAD2L1, MMP14, PIK3R1, CXCL1, RXRA, PTGS1, CDCA8, CLEC4M, NTF4, PSMA1, UBE2L3, F5, SNAP25, CTSD, TOB2, CSF3, MXD1, FGA, MAP3K3, MEF2C, CDK2, GCA, SMAD3, PF4, CTH, HCN2, SFTPD, ARL2, S100A1, S100A10, ATF1, H3-4, KCND2, FCER1A, ACTN4, REST, JUN, SEMA4D, HMOX1, SUMO3, STAT5B, AR, ERBB3, PSMA3, NAGK, NEDD8, AP2A2, MALT1, NOS2, C1QA, STK16, UBA52, HSPG2, IL2RB, BST1, SRP9, UPF2, MTMR2, TGFB1, ADCY2, PCBP2, F13A1, AKR7A2, ASIC1, TP53BP1, TAF11, RHOA, DLG2, FAP, DSP, GAPDH, GABPA, DCPS, LIMS1, GGH, KIT, UBE2C, PDE4A, CDC42, FGF2, DLAT, HIRA, TPI1, IL12A, CUL4A, EMD, TRPM7, CRH, HBZ, AKR7A3, ADCY5, SNRPA, SULT1C2, ACY1, AURKA, RAB3B, HBB, COL4A2, HLA-DRA, PTK2, NOD1, CASP9, CCL5, MAD1L1, GSTM2, CYC1, VEGFA, BLMH, CD81, ESRRG, MIF, PGLYRP3, BRCA1, TTN, XRCC6, S100A9, LTC4S, S100A8, DVL2, AMD1, PPP2R1B, CKS2, LDHB, CAT, PTPRA, ACP3, ACVR2B, CAPN1, HLA-E, NGF, GSR, ARPC5, GMNN, RARG, PPBP, IL6, FGF9, TPM1, FBXW11, HLA-A, GMEB1, NFYB, NME1, KDM1A, CBS, ACTG1, ODC1, RANBP2, ROBO2, BTRC, FLT1, RAF1, TNFSF13B, FOXP2, RDX, PPP1CC, S100A3, PRKAB1, IFNG, POU2AF1, SERPIND1, ASF1A, RAB5A, F2, NFKB2, RXRG, VAMP2, GLO1, PABPC1, ARHGAP1, TNFSF13, E2F2, MDH2, EXOSC2, IL4, ARHGEF1, RUNX2, EIF4E, NR1H2, PRDX6, ARPC3, PLK4, IRF3, APBA1, SIRT2, RNF2, DDB1, NME3, MAGOH, HNRNPA1, CXCL12, GSTZ1, GC, PRDX4, KITLG, NMNAT3, RARA, RXRB, CKMT2, ADH5, PPARD, CKS1B, SORD, PAK2, H3C3, FGF10, ABL1, ARPC1B, MCL1, NEDD4, EPAS1, YWHAB, ACTR3, DIABLO, PSMD4, CDK5, BMP4, TNFSF4, KPNB1, HLA-G, RECQL, ADA, CX3CL1, E2F4, AP1G1, ERBIN, RBM8A, LAMTOR3, POLR2G, GTF2A1, GGA1, TNFRSF1A

Column: 1471-2105-10-263-S3.xls-Supplementary_Data_2-Protein_2
Genes (900): TERF2, GSR, IL4R, HNRNPC, PPARG, PSMD10, CDKN1B, NGLY1, ACY1, SKI, PDE4D, PDE6D, KIR2DL1, PPP2R5C, KIR2DS2, MDH1, PIAS2, SLC4A1, S100A12, S100B, GSTM4, PPARD, S100A4, PBX2, CSF2RB, RNASE4, STAT5B, UBE2L3, S100A3, RXRB, PSPH, NFKB2, CD8A, FXR1, CAMK2D, TMSB4X, SRF, RHOA, WAS, BANF1, GRB2, HDAC9, CAP1, CXCL8, DVL2, SRP14, S100A9, NCOA4, DNM1, EXOSC2, ACTR3B, RASA1, PAK1, F7, ARFIP2, GTF2A2, CTSK, SULT1C2, PTP4A2, EEA1, SEMA4D, NUP50, IRF3, TNNI2, H2AZ1, TP53BP1, UAP1, FDFT1, NFKBIA, CBS, ETS2, AP1G1, STXBP3, PSAP, COL4A1, CKMT2, FGB, DMD, TNFRSF4, TPX2, RAF1, GRM1, AZGP1, UQCRC2, BRCA1, TGFB1, EPS8, SF3A3, PAH, B3GAT3, PPIA, PTGS1, GRIN2B, SNRPA, VTN, TSC22D3, GMDS, SRP54, ESRRG, DRAP1, MXD1, RAD51, CLTC, TOP2B, DDX39A, HOMER1, OAT, POU2F1, TAF13, TP53, CTRB1, CDC6, CAMK2B, RAC1, ETV6, NOS2, CKS2, C1QC, WIPF1, PPP3R1, HMOX1, TNFSF12-TNFSF13, CTNNB1, HIF1AN, EPHB2, AKR7A3, ODC1, ARHGEF1, TLR2, NFAT5, JUN, FGFR3, MAD1L1, MAP2K5, LDHA, PPP3CA, XIAP, PPARA, FGF1, CGA, GSTM2, PTPN7, STX1A, TNFRSF13B, SLIT2, PAK2, ARHGEF12, UQCRH, PDHB, KIR3DL1, PARK7, CXCL2, IGF1R, TRAF3, INSR, VAPB, TNFAIP3, VIM, GLO1, PTPN1, GCA, HSD17B1, SIRT2, MSN, EXOSC3, GP1BA, IGFBP4, EED, ASF1B, GAS6, CD86, PPP2R1A, RAB11FIP2, SERPINE1, ACTR2, UTRN, GUSB, CACNB3, TGFBR1, PEBP1, UBE3A, EXOSC4, RAB11FIP3, ARHGDIA, NOTCH1, AHCY, NXT1, TTR, MTMR2, STK16, FGF9, ITGB7, NUP98, VHL, STX6, DGUOK, PDE4A, GC, KITLG, HBA2, INCENP, TLN2, TIMM9, ADH7, SMAD4, TLE2, RAC2, TEK, ZFYVE9, MMP2, IFNG, PPP1CB, MAPK1, CAT, TLN1, FCGRT, ACTN3, CDH1, PPIH, HLA-DRB1, THRA, IFNAR2, NOG, XRCC5, CTLA4, TNFRSF10B, CD2AP, CTSL, PPBP, TALDO1, PLAUR, KMT2A, TGFA, CAPNS1, LY96, TPSB2, GSTA4, KIR2DS1, KCNA4, UQCRFS1, CD247, GART, AKAP5, PLN, BLMH, CASP3, MAX, CD4, FKBP4, CTSH, HLA-G, UBA3, CTSD, NCOA1, AP2B1, SUB1, CUL4A, RBX1, ACTB, NR1I3, TNNI1, NTF3, TFDP1, RAD23A, AP1M1, GNAQ, GNG3, NGFR, HSPA1A, INHBA, HIBADH, JUNB, FOXP4, GSTM1, NQO1, NR0B2, GCHFR, SYK, CHI3L1, ABL1, RCOR1, VAV1, CXCL1, NR3C1, SOD1, EZR, IMPA1, PTK2, SPINT1, UBE2C, RGS10, PPP1R2, RPH3A, IL2RB, PKN1, CBFA2T3, GNAI3, PAFAH1B2, CKM, TRAF2, GNPDA1, PGLYRP3, CR2, HBZ, CCL4, PCBP2, SLIT1, BHMT, IL17F, ADSS1, KEAP1, ASIC1, APCS, FGG, CCDC91, HGF, DPP4, CD55, GNMT, PYGL, DUT, TSG101, ARPC2, GGH, EXOSC6, CCL2, SHC1, S100A7, GMNN, FGA, HLA-DQB1, VWF, EXOC8, MYF5, PCGF2, SREBF2, FLT3LG, GNG2, F13A1, KCNAB1, MAOB, GTF2F2, CREB1, FOXP2, EIF4EBP3, HLA-F, BMP7, HPRT1, CD46, DVL3, DCXR, CTPS2, ADH5, AHSP, AIMP1, CNOT7, IFNGR1, MEF2D, UBE2I, PRLR, IGLL1, PAX5, TGFBR2, CDK2, SAT1, HINT1, NT5C, TNNT2, HNRNPK, NFATC2, XPC, TDP1, VAPA, HCN1, MEF2A, G6PD, PRKAR1B, FDXR, LILRB2, LDLRAP1, CD81, FRAT1, EPOR, SMAD3, POLD3, NME1, GHR, IL5, PEX5, ACADM, TANK, CD209, ESR2, EGFR, GSTM3, NCOR2, SHANK1, CTNNA1, ARF1, GPHN, DAPK3, RGS16, NSFL1C, CRABP2, PROC, DNMT3L, THBD, PF4, CXCL10, PSME1, BCR, PLK4, HFE, RPA1, VPREB1, TNNI3, CASP9, BECN1, NOD1, VAMP1, CASP2, DVL1, PIK3R1, ARPC1B, C1R, STX1B, PDGFB, LRPAP1, LDHB, SLIT3, HEXB, CD84, MMP9, PTPRS, AXIN1, CXADR, CGB5, LCK, TAB1, KIR2DL3, FECH, PTHLH, S100A6, RCC1, TPM3, ACP3, IFNB1, TIMP1, RPA2, STAT1, CSF3R, BCAT2, CRHR2, ELANE, PGF, FYN, BID, ZBTB7A, HBG2, PCBD1, ASL, RIDA, ASPA, NFYC, SUMO2, FSHB, UROS, LIF, C1QB, PRPSAP1, RAP1A, HLA-C, GLUD2, SUMO1, CTH, HSPA8, RYR1, CLIP1, VCP, CBX1, MDM2, BTRC, PLAU, TREM1, FKBP1A, SERPIND1, SKP2, KCNN2, PDK3, FSHR, POU2F2, NTRK1, AR, CUL1, BCL2L1, NCOA3, GSTA1, IRS1, APP, S100A10, RALGDS, HSD17B14, CA12, SKP1, MSH2, NPR3, PRDX3, NPR1, TIMP2, FCAR, ACTN1, RAD23B, DCPS, TCAP, ITGAL, NFKB1, CRP, SF3B6, VAMP2, RAB5A, S100A1, TBP, EIF4EBP1, S100A8, SIN3B, SEPTIN6, S100P, FBXO2, RELA, VCL, TNPO1, CD3E, ALDH2, NMNAT1, CD74, PAIP2, PAFAH1B1, TPSAB1, JUP, EPAS1, GSN, NID1, CDK5, TFRC, CTNNBIP1, SOS1, BARD1, THRB, RNASE1, TNFSF13, XRCC4, KLRK1, LYPLA1, PCBD2, NR1D1, HIF1A, FNTB, F2, CSTA, GIPR, ICAM1, PDHA1, TNFSF13B, KCNIP1, KIR2DL2, RXRA, MAPRE1, RND1, TRPM7, SH2B2, CD40LG, DNMT3B, NME3, AUH, ACTC1, CDKN2D, CREBBP, SOX2, NTRK2, RAN, CASC3, CITED2, TREX2, GZMB, RXRG, KIR2DS4, DCTPP1, CKMT1B, CTSA, NHERF1, AP2S1, GINS4, PRKAR2A, BTK, PEPD, RNF2, INS, AP2M1, MCF2L, STXBP1, PABPC1, GSTP1, PLA2G2A, MDH2, SAE1, KCNAB2, CKS1B, CD58, TRAPPC6A, EXOC2, MAPKAPK2, GEMIN6, CSNK2B, EIF4EBP2, F2R, FAP, PCNA, IL1RN, TXN, IDE, CHFR, POLR2G, CDC42, MIF, PSMA3, GRIN2A, TFF1, HBP1, HCK, UBE2V2, NTF4, COL4A2, LILRB1, ITSN1, EPHB4, PTPRA, PPP2R1B, RNH1, ARHGAP1, SNRPB2, DIABLO, DFFB, LHB, EMSY, CDKN2A, RBM8A, CTBP1, GAPDH, ALDH3A1, RPA3, XPA, GSTT2, IVD, RILP, NQO2, RABEP1, MEF2C, PIP4K2B, VEGFB, RUNX1T1, SNRPD3, GALE, SFTPD, HNF1A, FBP1, APOA1, HSPBP1, RBSN, CD1B, CASP8, CFTR, TIE1, DPEP1, PRKAG1, MYB, VEGFA, KIR3DL2, SYN2, MAPK3, BMPR1A, VDR, TNFSF10, FGFR1, DSP, CD69, IGFBP1, CCL7, RGS4, ERCC4, SERPINA1, IL6R, PLAT, CBL, SMAD5, PFN2, RING1, PAFAH1B3, GOLGA4, PALS1, YWHAZ, NCK2, TPI1, AKR1C1, IL2RG, CDKN2C, GLUL, CDKN3, MMP1, PIK3CG, NUTF2, SRC, CX3CL1, CD1D, MARCKS, EXOSC1, UBE2V1, PSMB7, RELB, NR3C2, TPM2, MALT1, SNTA1, F10, GSK3B, MKNK1, PSMA6, RANBP2, ETFB, SUCLG1, IL15RA, SCNN1B, CBFB, PRPS1, HLA-DRB3, CASP1, USP7, AP1S1, HBB, TLE1, TFDP2, NF2, FCN3, GABARAP, PRKAR1A, AGA, ADH1C, TNFRSF13C, HLA-DMB, HLA-DRB5, SNRPN, ASF1A, JUND, SSBP1, ABL2, AP1S2, SORD, TNFRSF1A, CES1, DHFR, ARHGEF11, MTHFD1, RGS14, CCL5, ME2, KCNA3, UBA52, MYC, NME4, CFB, ELOB, TNR, KPNA2, NCOA2, RNF41, EXOSC5, GNAS, FBXW11, SPARC, PKIA, EIF4G3, NCF4, NUDT21, APOA2, NAGK, HLA-B, CDK6, PARD6A, PTGS2, CDCA8, CDK5R1, EIF4E2, AKR1C2, PKM, MBP, NSF, USF1, CCL3, PDE9A, UPF3B, CASP7, ACTG1, ACTR3, DLG3, FRAT2, GGA1, SENP2, ITGB3, ERRFI1, ASMTL, ERBIN, MTOR, RB1, PARD6G, CTDP1, CABIN1, IL2, CD1A, LCN2, MET, F5, GRIA4, PSMB3, HLA-A, U2AF2, ADCY5, NR1H2, DLG4, RANBP1, H4C16, ZNF174, BCL2L11, CD80, TLE4, PIK3R3, SOD2, SNRPD2, PRDX6, SIAH1, ARTN, AMD1, GSTZ1, BST1, YWHAB, MAPK6, PFN1, IL12B, MAD2L1, FGFR2, IL10RA, PLG, TP53BP2, IGFBP5, GMEB1, PUM2, RECQL, FASN, LTC4S, FCER1A, TGM2, TRADD, FBXW7, STAT5A, UBE2M, IL6ST, NXF1, NME2, PIDD1, FCN1, NGF, NR1I2, BMP4, CSK, RANGAP1, ARPC4, MAML1, S100A11, DYNLL1, GGA2, HMGCR, DLG2, NHERF2, CTBP2, LAMTOR2, NMNAT3, PRDX4, SMAD1, ERBB3, FTL, CXCL12, MEF2B, CBX3, GABPB2, NCBP2, HLA-E, SRI, KCNA5, MAP3K2, SOS2, HCN4, ALDH1A1

Column: 1471-2105-10-263-S5.xls-Supplementary_Data_3-Protein_1
Caption: indicate that the positive and test instances were well separated by the models (Figure **5**)  Additional file 5Assessment of the druggability of the PPIs. For each positive or test instance, the druggability is assessed by the druggability scores (the numbers of times an instance was judged to be positive more than 9,000 times with the SVM models using all attributes and more than 6,500 times with the SVM models using the top 10 attributes)  Click here for file
Genes (854): PAK1, SOD2, HOXB1, EEA1, HIRA, GAPDH, ACP3, GNAI2, SKP1, ASIC1, GRIA1, PSPH, UBE2L3, ETS1, CAPN2, RHOA, LDLR, LTA, IFNG, MYF5, CKMT2, VDR, PLG, HMGCR, LCK, BCL9, CAPN1, HLA-DMA, AKR7A2, ELK4, PPP1R12A, FBP1, SLC4A1, ARNT, POU2F2, GABPA, SRP9, ITGA2B, AR, MIF, BMP2, ARF3, TGM2, MDH1, CDK5, TPM2, HLA-B, S100B, S100A8, AKR7A3, ESRRG, SYK, H2AZ1, EPS8, MAD2L1, CASP2, DR1, SYN2, TPSB2, ACTG1, DVL1, HIBADH, SAT1, GGH, FBXW11, STAT3, AURKA, KITLG, ADA, CTSA, PCBD1, SREBF2, LDHA, CHI3L1, EXOSC8, S100A11, RAC2, NF2, TPSAB1, PSMC4, EPHB2, FGFR1, PEBP1, SNRPD1, PRKAB1, CREB1, RUNX2, MMP1, PRKAB2, CKMT1B, HSD17B1, DNMT3B, HBA2, GSTM2, FGB, EPAS1, HOXA9, SIN3A, ACTA1, SRI, BTRC, CX3CL1, SUB1, FTL, ANGPT2, MED1, S100A7, CLEC4M, GTF2B, HGFAC, NME2, PDHA1, NUDT21, HCK, DYNLL1, UPF2, USP8, MSH6, NR1H2, GNAI1, LCN2, KCNA2, ADCY6, RCC1, SPARC, MEF2A, S100A3, MMP2, FCAR, S100A12, S100A9, RNF2, PPP3CA, S100A6, CGA, F10, CKS2, S100A1, CRH, C1QB, GC, ICAM3, H4C6, GSTM4, FOS, E2F5, CXCL10, NFYB, CAP1, PAFAH1B2, RHOC, SKP2, LDHB, KDM1A, CD3D, IVD, JUN, VCL, RIDA, AP2B1, CAT, CSF2RB, VAPB, RDX, MAGI3, GSTM1, MAPK3, GNB1, NCF2, MMP14, CD55, CTPS2, H3C6, TDG, CXADR, TPI1, BRCA1, CDC42, IL17F, LTBR, CHM, PFN2, TF, CUL4A, BCR, S100A10, AUH, HLA-DRA, GTF2A1, CCL5, TGFB3, CKS1B, STAT1, MAOB, APBA2, ERBIN, PEPD, MEF2C, GRK2, DCXR, TRPM7, IL2RB, E2F1, FKBP1A, RARA, NTF4, HINT1, NR1I2, RARG, BCL2L1, HLA-E, MCL1, NR1D1, PRKAR2A, BRCA2, ASPA, HNRNPA1, FCN1, STAT5A, PFN1, AIMP1, GUSB, GSR, TTN, NQO1, ATF2, PTPRD, NAGK, NGF, RXRA, PYGL, UBE2N, PRDX4, RAB3B, GRB14, NFKB1, GSTZ1, TCF7L1, NOTCH1, PUM2, TLR1, CD4, RNH1, CDH1, EPOR, USP7, RUNX1, TIMM10, LRP1, CASP1, CA12, HBG2, NSF, AMD1, CREBBP, PF4, PLXNB1, KPNB1, ASF1A, MDM2, CYC1, ZBTB7A, TEK, GABARAP, GIP, PGLYRP3, ADH5, SRP54, BMP4, ERBB3, TNFSF4, HMOX1, CTNNB1, NCOA1, PLN, SUMO1, LIMS1, GCA, REST, CDCA8, VEGFA, HNF1A, TAF11, RB1, PLAT, BTK, XRCC6, PCBP2, PCBD2, GGA2, NCBP1, NOS1, GCH1, GLUD2, ACADM, RNASE1, ARFIP2, ICAM1, THRB, APEX1, UTRN, BMP7, DLG2, USF1, CELA1, GTF2F1, CACNA1C, ADCY5, GLUL, DFFA, INHBA, CLTC, IL6, NXF1, IL12A, FLNA, DUT, FNTA, CBFA2T3, GLO1, FLT1, FGA, HOMER3, KCND2, IFNB1, STAT5B, SERPINE1, ACTN4, TOP2A, RECQL, TP53, PIK3R1, CDK2, GSK3B, ABL1, BST1, EXOSC9, TLE4, TNFSF13B, CASP7, HLA-C, UAP1, ZNF174, IL5, PRDX3, GTF2A2, PTPRA, IL2, TNFSF13, C3, HSPA2, EXOSC3, CCL3, NPR3, TGFB1, SRC, PDE4A, ETV6, SKI, ARPC5, PIP5K1C, UBA3, F7, NME4, PRKACB, XIAP, ADH1C, HOMER1, RAD23B, NR3C1, UBE2I, ATF1, NQO2, POU2F1, HLA-G, PARK7, CD46, CFTR, CKB, PTGS1, TERF2, SIRT2, BAD, DPEP1, PIP4K2B, NFAT5, ARHGEF1, ODC1, CD80, H3-3A, PAIP1, EGFR, RBPJ, PPP2R1B, DNMT3A, PLK4, PDE4D, GSTA1, GNAI3, HBB, LYPLA1, EXOSC1, CD86, CSNK2A1, RANGAP1, CXCL8, FOXP1, RPA3, BIRC5, FGF2, HRAS, SF3A1, GMDS, CTSD, GCHFR, DDB1, HNRNPK, FMR1, TLR4, SNRPB, TNFRSF13B, RBP4, SMAD4, MICA, SIAH1, DSP, GRM1, PEX5, DUSP6, STK16, CD69, FYN, H3C7, FKBP4, BCAT2, ITGB3, MALT1, RAB3A, ITGAL, SMAD1, IL1B, APOA2, CES1, SLC9A1, TOB1, RPA1, ETFA, UBE3A, TDP1, CD3E, HGF, IL15, FCER1A, INSR, TREX2, ANG, ME2, EIF4E, ARPC1B, FECH, MSN, YWHAZ, SFTPD, IGF1, IFNA2, EXOSC7, MAPK14, ADH7, HNF4A, GMNN, CBL, GSTT2, IL4, CRABP2, APOA1, APBA1, FDFT1, HCN2, APCS, DNM1, VAMP1, CXCL1, ALDH1A1, GTF2F2, PKM, RXRG, EZH2, MTMR2, MMP3, HSD17B14, H3-4, IFNGR1, CFB, RAB11A, RAB4A, MAD1L1, C1R, SUCLG2, PPP1CC, ROBO2, TNFSF10, RAB11B, DMD, GH1, RUNX1T1, FASN, CUL1, MAPK1, NPPB, PDE9A, DYNC1I2, CD74, CD247, MAPK6, IL6R, CCL7, HNRNPC, HSPA8, CCL2, GSTP1, S100A4, CCL4, STX4, CTBP2, EGF, ELANE, IL10, SMAD3, ALDH3A1, UQCRC1, RBM8A, GART, AKR1C1, UBE2C, FOXP2, EZR, ZAP70, RAB5A, CCNE1, NT5C, G6PD, AKR1C2, PRPSAP1, RABEP1, STX1A, RAN, PABPC1, NMNAT3, ELOC, IGF1R, CD8A, BDNF, GRIN1, GP1BA, PAFAH1B1, RARB, LTC4S, CTBP1, ARHGDIB, TRAF2, MEF2B, NFE2L2, NAE1, NME1, GRB2, MAP3K3, BMI1, EMD, GFRA3, ARL2, NPPA, CRADD, CDH3, SNRPA1, ARPC2, HLA-DRB1, EIF4A3, IMPA1, CTSK, VCP, CTH, NUP98, FGF10, NFKBIB, CD84, COL4A2, BAG1, OAT, PPIA, INS, PDHA2, ACY1, STX1B, TNFAIP3, BRAF, F2, NUTF2, HLA-DQA2, PTK2, MMP9, TPM1, PSMA1, CDKN1A, NEDD4, FDX1, PRKACA, NOD1, MAX, GLRB, CASP8, CHFR, POU2AF1, TTR, B2M, ASL, TGFBR1, SEMA4D, NFKB2, SULT1C2, PSAP, RXRB, PTP4A1, ARPC3, PDHB, PRKCI, NME3, CBX1, ALDH2, CBFB, EIF4EBP3, HLA-A, CD2, ACVR2B, RANBP2, SUMO3, CSF3, PGF, HSPG2, CD40, CAMK2A, RNASE4, U2AF1, HEXB, DLG3, INCENP, SHANK1, PPARA, AP1G1, CSH1, CALM2, ADCY2, ARHGDIA, SNRPD3, E2F4, BCL6, KRAS, DIABLO, MTHFD1, F13A1, BMPR1A, PTGS2, DCTPP1, F5, H3C3, FSHB, ARF1, GSTA4, LAMTOR3, F3, CRP, RAC1, TSG101, CXCL12, RALA, ACTA2, PPARG, BCL2, PATJ, GZMB, MEF2D, SF3B1, FEN1, FXR1, HCN1, CETN2, PRPS1, AXL, VAMP4, FGG, AZGP1, SRF, TFRC, POLR2D, DVL2, GALE, POLR2G, ERCC1, AGA, GEMIN7, TOB2, CXCL2, VEGFB, TCF7L2, PLA2G2A, DCPS, TLE1, APAF1, FCGR3B, ESR1, NMNAT1, APP, FGF9, IGLL1, BHMT, HFE, IL1R1, RAF1, GINS2, AP1B1, BLMH, NFKBIA, NOS2, MAP2K5, CD209, UBA52, ACTN1, HSPA1A, AP2A1, CDK6, PIK3CA, SMAD2, PPP2CA, MKNK1, NTRK1, ARPC4, TP53BP1, DLG1, APC, LAMC1, FCN3, XRCC4, CSK, VIM, ACTC1, MAGOH, FLT3LG, PLAU, CASP9, DCTN1, EP300, TSC22D3, KIT, EXOSC2, TNNC1, CSNK2A2, TNFRSF17, EPO, HNRNPD, FOSL2, PSME1, SERPIND1, TALDO1, COL4A1, CD2AP, ABL2, SSBP1, HPRT1, MXD1, TRAF3, IRF3, DLAT, EFNB2, VAPA, CASP3, ARHGAP1, PROC, GMEB1, ROBO1, ACTR3, KPNA2, PRDX6, PPBP, NEDD8, PRPF4, CBS, CCNA2, GNPDA1, AP2A2, FAP, CALM1, S100P, PSMA3, IL6ST, ACTR2, SNAP25, ACVR2A, MET, HIF1A, AHCY, ARL1, SOD1, DGUOK, GGA1, NPPC, PSMA2, TRAPPC3, RUNX3, DHFR, CD81, TNFRSF1A, PSMD4, RPA2, CD40LG, PPP1CA, SERPINC1, GH2, SNRPA, VAMP2, PRKAR1A, MDH2, CSNK2B, YWHAB, TREM1, HBZ, PPARD, TPM3, FGF1, BCL2L2, C1QA, DAPK3, UROS, ACTN3, B3GAT3, PAH, BARD1, NFATC2, ACTB, PAK2, CBX3, CTNNA1, ACTN2, ITGAV, TNPO1, SORD, TFF1, E2F2, ASMTL, PPP1CB, ADSS1, GNMT, CTSL, PCNA, CSTA, PDGFB

Column: 1471-2105-10-263-S5.xls-Supplementary_Data_3-Protein_2
Genes (911): FXR1, MAD2L1, VCP, BID, CYTH1, BMP7, CD209, EXOSC4, ARHGEF11, VTN, HGF, EPAS1, PPP1CB, VDR, B3GAT3, SMAD4, BARD1, SUCLG1, AHSP, PTP4A2, CYTH2, ACTB, NPR1, TRIO, GALE, BST1, IDE, NR1D1, CBFB, VEGFA, RAB11FIP2, INS, NOTCH1, GNAQ, MAP2K5, CTNNA1, FDXR, SORD, GIPR, UBE2V2, LYPLA1, CGA, TPX2, NCOA3, CFB, ACY1, SULT1C2, CDK5, ITGAL, KIR2DS2, NFKB2, NOD1, PUM2, RAD23A, RECQL, SERPIND1, ERCC4, GLUL, ELOB, S100A7, GHR, IL2RG, CCL7, UTRN, CDKN1B, PBX2, KIR3DL1, F7, NQO1, SPARC, PLAUR, IFNGR1, HLA-DMB, FSHB, FCER1A, SNRPD2, FYN, RELB, KCNAB2, SKI, NMNAT3, TANK, CD8A, SLIT2, CTSK, RABEP1, CSK, PRDX6, MAD1L1, IGFBP5, ARHGEF12, DCTPP1, HLA-E, IFNB1, IL4R, ZFYVE9, MDM2, ABL1, RHOA, GAS6, PFN2, SNRPN, SERPINE1, EXOSC5, IFNG, TLR2, NR1H2, OAT, SH2B2, TNFRSF13B, SOX2, ITGB7, PDHB, TRADD, CDKN2D, HLA-C, HSPBP1, TFF1, ARHGDIA, C1R, PARD6A, CKMT1B, IRF3, PAFAH1B1, CASC3, STAT5B, MAPK6, SF3B6, FGF9, EPHB2, HCN1, SNRPB2, CRHR2, SHC1, ACTN3, ASF1A, NFKB1, NCF4, ITGB3, CD247, SSBP1, PRDX3, DLG3, TNFSF13, ADH7, PRKAR1B, SRP54, TNNT2, SLIT1, TLE1, GGA1, ACTR2, GSTM1, ESRRG, AUH, APOA1, VWF, PDGFRB, PIK3CG, GSTT2, TTR, CAP1, FNTB, KIR3DL2, ELANE, PDGFB, TPSAB1, EEA1, CITED2, ESR2, CTSD, INSR, PSMD10, ARPC4, FBXW11, ETS2, HLA-F, PBX1, FOXP2, VIM, SIN3B, UBE2L3, PPP2R5C, SUMO2, GNG3, GOLGA4, GMNN, PDE6D, CBX1, S100A3, BMPR1A, EXOC8, PAH, CKM, PARK7, MAPK3, IL15RA, FGB, CCDC91, MBP, HLA-DRB5, PDE4A, SUB1, PPP2R1A, GRIN2B, TMSB4X, VAPA, TNFSF13B, CD40LG, IL5, CTNNBIP1, CTH, PAX5, AR, EXOSC3, SEPTIN6, DVL2, PLAT, TNFRSF1A, PSMA6, NHERF2, MAOB, IL6R, CTPS2, DHFR, FGG, IGLL1, JUN, CXCL1, HSPA8, S100A10, CDKN2A, PSMB3, NFATC2, RNASE1, TRAF2, CASP2, GNAS, MCF2L, PIK3R1, AP1S1, TRAF3, POLD3, PPP3CA, PTPRA, SHANK1, HSD17B1, SYN2, NFKBIA, JUND, CSNK2B, RNASE4, PCBD1, ALDH3A1, TDP1, LDHB, FBXO2, GSTM4, ARPC2, TLN2, STXBP3, H2AZ1, RASA1, NQO2, IVD, PSMB7, AIMP1, PKM, STK16, TRPM7, CLTC, ACTG1, RPA2, FDFT1, AP2M1, BTK, GRIN2A, MAPRE1, ASF1B, UBA52, ARTN, STX1A, SERPINA1, RBX1, PGF, ACTR3B, NFAT5, FGFR2, KCNN2, CTRB1, FSHR, RELA, FRAT1, NUP50, FGA, FGF1, MAP3K2, DVL3, CBX3, MAX, BAK1, DFFB, CTDP1, BRCA1, LHB, KMT2A, VHL, IMPA1, GMEB1, TIE1, LTC4S, ALDH1A1, THRB, ARF1, BCR, MMP2, TLN1, GSTM3, HLA-A, PTEN, PTPRS, NCOR2, SAT1, BLMH, DRAP1, ICAM1, AHCY, CBS, CUL4A, CUL1, VEGFB, PCNA, IGFBP1, MKNK1, UBE2I, DIABLO, TLE4, PTPN7, NR1I3, IL6ST, SMAD5, IFNAR2, NTRK2, DCPS, CDH1, TNPO1, HBP1, KCNIP1, ABL2, CASP1, CCL5, PKIA, HBG2, FGFR1, RALGDS, CDK6, CAMK2D, PTGS2, CTSA, COL4A1, GGA2, RB1, CCL3, PDE9A, PLAU, EPOR, RCOR1, STX6, IL1R1, UQCRC2, HCK, RNH1, TNNI3, PSMA3, CKS1B, PAK2, CACNB3, G6PD, EPS8, AXIN1, F2, NTF3, GCHFR, SNTA1, TIMP2, PPARD, ASMTL, MET, YWHAZ, PRKAR2A, LILRB1, DYNLL1, CNOT7, CAPNS1, BHMT, EED, AMD1, CAMK2B, ARFIP2, KIR2DL2, CD3E, TFRC, TXN, DSP, HEXB, RBSN, HNRNPC, LIF, ITSN1, CSF2RB, NCK2, DGUOK, APOA2, TNFRSF13C, GABPB2, MXD1, CKS2, DMD, S100A4, UBE2V1, PPIH, ETFB, XRCC4, NME2, AP2B1, GLO1, NME1, EXOSC1, KIR2DS1, CTLA4, SOS1, RAP1A, CBFA2T3, IL12B, VAMP2, GZMB, LRPAP1, S100A11, KLRK1, TNFAIP3, APP, CFTR, MSN, TCAP, FECH, FAP, STX1B, VPREB1, F10, NT5C, NUP98, PDK3, PAK1, PCBP2, CD1A, GRB2, GRIA4, SLIT3, CRP, NGF, CD1D, MMP1, SLC4A1, IL2, HOMER1, NOG, CDC6, LY96, MIF, EIF4EBP2, NAGK, EMSY, GSTM2, ACTC1, CDK5R1, CD2AP, TFDP2, MEF2A, SNRPD3, ACTN1, HINT1, LDLRAP1, CREB1, GTF2F2, APCS, TNNI2, SRF, ASIC1, HIBADH, PLA2G2A, AKR7A3, AP1S2, CSTA, CTSL, BCAT2, C1QB, GNG2, SOD1, DDX39A, KCNA4, ACADM, CDC42, SNRPA, CASP8, PLG, AP1G1, PEBP1, TPM3, PLK4, CD81, ZNF174, PEX5, S100A6, RUNX1T1, MDH1, TP53BP2, CD46, GSR, HBA2, UBA3, ARHGAP1, UBE2M, SOD2, SF3A3, STAT1, SAE1, RANBP2, NGLY1, RILP, GUSB, CKMT2, GNMT, PARD6G, PCGF2, INHBA, WIPF1, CCL4, PFN1, CXCL8, PRKAG1, GNPDA1, FKBP1A, MTMR2, ASL, HPRT1, SENP2, ERBIN, SEMA4D, TPSB2, PROC, F13A1, DCXR, TNR, DPEP1, GART, ADSS1, NXT1, KCNA3, FBP1, NTF4, NOS2, KIR2DL1, GABARAP, VCL, MTHFD1, TPM2, FLT3LG, ME2, YWHAB, KEAP1, PSME1, POU2F2, POLR2G, CD1B, MEF2D, CDKN2C, TALDO1, RANGAP1, KCNA5, GSTA1, MEF2C, TSC22D3, IL17F, EXOSC6, KCNAB1, IGFBP4, PGLYRP3, CRABP2, EIF4EBP3, FCAR, FKBP4, ADCY5, DPP4, RGS14, EGFR, SMAD3, ODC1, DAPK3, DNMT3L, FASN, CHFR, UBE3A, RGS16, RYR1, PPARG, UQCRH, TGFB1, BTRC, PRPSAP1, HMGCR, CCL2, WAS, DNM1, LDHA, GSTA4, FCN1, NSF, GSK3B, SFTPD, PSPH, XRCC5, ERRFI1, TIMM9, IL2RA, S100P, SIRT2, S100A12, CASP9, KPNA2, MDH2, XPC, GCA, S100B, GSTZ1, CBL, MYC, PRDX4, CES1, PPIA, H4C16, XPA, PTK2, LILRB2, U2AF2, RNF2, NUDT21, GSTP1, UQCRFS1, CD4, GTF2A2, CD69, UBE2C, NME4, GGH, DLG4, UROS, RXRG, S100A8, CXCL12, HMOX1, RBM8A, HBB, HLA-DRB1, FRAT2, TOP2B, CD84, ADH5, TSG101, PCBD2, HNRNPK, PPP3R1, THBD, AKAP5, NCOA4, CSF3R, USF1, ACTR3, PPBP, FGFR3, TIAM1, PAFAH1B2, CX3CL1, ADH1C, ETV6, RGS10, RNF41, JUNB, CASP7, SMAD1, PLN, GSN, AKR1C1, EPHB4, GP1BA, KIR2DL3, AP1M1, PIAS2, CASP3, EIF4E2, EIF4G3, CABIN1, RIDA, C1QC, ERBB3, GC, PTHLH, AZGP1, INCENP, IL2RB, LCK, CD80, ARPC1B, NCBP2, CGB5, FCN3, TNFSF12-TNFSF13, MYB, CD74, F2R, TAF13, CDCA8, HCN4, CR2, CHI3L1, SCNN1B, NCOA2, RPA1, THRA, PIDD1, CTBP1, RXRA, RAF1, HIF1A, SRC, PF4, PRPS1, PYGL, BECN1, CXCL2, TRAPPC6A, IGF1R, RAN, ARHGEF1, SPINT1, TP53BP1, BMP4, TNFRSF4, CREBBP, JUP, EZR, PABPC1, NR3C2, CD55, UPF3B, MYF5, HLA-DQB1, PEPD, TNFRSF10B, HSD17B14, CD58, TEK, RAD51, XIAP, TP53, RAB5A, MARCKS, ASPA, TPI1, PIP4K2B, DVL1, STAT3, NGFR, RANBP1, TGM2, SIAH1, HFE, RING1, MAPK1, GNAI3, RND1, DLG2, GEMIN6, PAFAH1B3, MAPKAPK2, TNFSF10, MALT1, CXCL10, GMDS, AKR1C2, COL4A2, RCC1, NXF1, MSH2, S100A1, UAP1, TAB1, VAPB, NR1I2, CA12, CAT, PPP1R2, FBXW7, NPR3, NSFL1C, CLIP1, BANF1, PKN1, NMNAT1, TLE2, TREX2, NUTF2, TGFA, PIK3R3, CD86, HIF1AN, HLA-B, SOS2, SUMO1, PAIP2, SRP14, CTNNB1, NCOA1, NR3C1, S100A9, GINS4, TREM1, RPH3A, RPA3, PTGS1, MMP9, TBP, NF2, GRM1, PSAP, AP2S1, PPARA, TFDP1, KIR2DS4, PDHA1, KITLG, EXOSC2, HLA-DRB3, PPP2R1B, STXBP1, NTRK1, SKP1, IRS1, NID1, PRLR, GPHN, HNF1A, PRKAR1A, PALS1, LAMTOR2, CTSH, SKP2, F5, HDAC9, FTL, LCN2, HBZ, HLA-G, CDKN3, HSPA1A, CXADR, CDK2, GLUD2, TNNI1, RGS4, VAMP1, MTOR, ZBTB7A, NME3, PTPN1, PDE4D, EIF4EBP1, TGFBR1, NR0B2, SRI, SREBF2, RAB11FIP3, DNMT3B, TERF2, IL1RN, FCGRT, RAD23B, AGA, SYK, DUT, POU2F1, BCL2L1, MAML1, RXRB, NFYC, RAC2, TIMP1, ACP3, GAPDH, MEF2B, IL10RA, BCL2L11, USP7, RAC1, NHERF1, TGFBR2, STAT5A, FOXP4, ALDH2, VAV1, EXOC2, CTBP2

Column: 1471-2105-10-263-S2.xls-Supplementary_Data_1-Protein_1
Caption: considered. As a consequence, 98 instances were used as the positive instances (Additional file **2**)  Additional file 2Positive instances. The 98 instances are listed with their attributes. Attribute numbers correspond to those in Table 2  Click here for file
Genes (20): BCL2, ZAP70, BCL2L1, THRB, HOXB1, IL2, GRB2, IL1B, STAT3, XIAP, MDM2, TCF7L1, RAC1, ARF1, PIK3R1, TCF7L2, FKBP1A, ESR1, CD4, MAGI3

Column: 1471-2105-10-263-S2.xls-Supplementary_Data_1-Protein_2
Genes (21): CYTH2, IL2RA, TP53, IL1R1, PTEN, CTNNB1, TIAM1, MET, CD247, CYTH1, PDGFRB, NCOA2, HLA-DQB1, PBX1, EGFR, CASP3, TRIO, STAT3, CASP9, BAK1, TGFBR1

Column: 1471-2105-10-263.nxml--PPI
Caption: well separated by the models (Figure 5). Among the 10,915 test instances, 69 instances (**4**)  Potentially-druggable PPIs predicted by the SVM-based method. aProtein 2CTNNBIP1RB1ERRFI1CITED2HIF1AMYBAXIN1RALGDSRASA1MYCRAC1TXNRELAARFIP2RAP1ATP53ZFYVE9SKITP53BP1TP53BP2
Genes (13): APC, CD247, CREBBP, CALM1, CDH1, BCL2L1, ARHGAP1, BCL9, CTNNB1, CDC42, CALM2, ARHGDIA, CTNNA1

Column: 1471-2105-10-263.nxml--PPI_1
Genes (18): MARCKS, CTNNB1, KCNN2, SHC1, BECN1, IRF3, CDC42, HIF1A, MCF2L, RAC1, MYB, BTRC, CITED2, RAC2, RYR1, JUP, WAS, ITSN1

Column: 1471-2105-10-263.nxml--Unnamed_2
Genes (17): SMAD2, TP53, MAX, S100B, NFKB1, CTNNB1, NCF2, EP300, RAF1, EGFR, E2F2, HRAS, RPA1, RAC1, NFKBIB, GSK3B, SMAD4

Column: 1471-2105-10-263.nxml--Unnamed_3
Genes (20): RAC1, RB1, CTNNBIP1, RASA1, TXN, RALGDS, RELA, TP53BP1, TP53, ERRFI1, MYC, ARFIP2, HIF1A, MYB, CITED2, TP53BP2, AXIN1, SKI, RAP1A, ZFYVE9
